Paper: PMC13575749
Gene lists read by software from the paper's tables and supplementary files (Rummagene). Names were converted to human gene symbols, whatever the organism studied; row order is not kept.

Column: Table2.xls-GSE180394_DEGs_sig_res-Differential_expression_analysis_GSE180394
Genes (411): CACNB4 POGLUT2 REN RPL39L ISG15 UGT1A7 F11 H2AC17 USP53 SLC25A33 NDNF SLC25A27 FSCN1 IL7R RARRES1 ALOX5 CGA CD4 HBA1 TNC LRRC32 CXCL16 FNDC9 IL2RG SLC10A5 CD3D HNF1B CA8 TMEM52B EGLN3 PPDPF KLK1 CLNK ITGB3 IFNAR2 SORCS1 KLHL3 TIA1 IFITM1 CXCL6 DEPDC7 ADGRF5 TSPYL2 CD44 DTX3L FYB1 PXDN ZBTB16 HCST CD2 LY6E C1S COXFA4L3 ITGB6 SERPINF1 IRF8 MTNR1A CD37 TNFRSF11B CYP27B1 GIMAP2 FRAS1 CHI3L1 PPP2R1B PYCARD APOBEC3G MOXD1 KRT19 TUBGCP3 APOBEC3C SCN3A MANSC1 FKBP8 TIMP1 ALOX5AP STAP2 ADGRE5 CYBB SLC5A3 AFM H2AC8 CX3CL1 SLC16A12 HCLS1 ELL2 TINAGL1 HABP2 MX1 H3C11 IGFBP2 CCL2 ARHGAP15 NEDD9 EBLN2 H4C4 FGB RTL8A PVALB QPCT RABL2B ARHGDIB PPP1R9B KLF6 CCNL1 ST14 TTC14 WNK1 SERPINA3 ZNF10 SLC16A7 PTPRCAP NNMT TMEM171 PDE7A MMP7 TBC1D8B GXYLT2 RNPEPL1 TP53 C1R CLDN4 TMEM54 RASD1 APOC3 RTTN IL32 RETREG1 S100A1 FAM24B GUCY1B1 IL6R LRRN4 C1QB CCL21 IFI6 GGACT IFIT1B DUSP1 PTPRQ BTN3A1 CBX6 ZYX CDH9 GRB14 GCNT3 THRSP TRPM6 ZNF184 FOSB CLU VCAN SEMA6D SP140L KLF9 ZFP36 DDX5 KRT7 TACC1 NR1D1 RSPH1 ARPC1B CASTOR1 LUC7L RHOBTB3 TLR7 BATF2 MARCKSL1 GADD45B CD151 BASP1 DEPDC1B IL10RA C3 RNPC3 CASP1 GZMK WSB1 ERRFI1 HRG APOD ABCA5 TAC1 PTPN6 MLXIP SOX4 ID3 IFIT3 BST2 RNF186 GADD45A TYROBP ANKS4B LUC7L2 WFDC2 CXCL9 TMEM207 BGN HBA2 CCL19 JCHAIN HAVCR1 SLC25A25 HBB COL10A1 FOS CD52 BCL3 ZFAND5 SLFN5 ZYG11A SGK1 RNASE6 IFRD1 UGT1A1 SPINK1 PCOLCE2 CD53 GOLGA8B GZMB IP6K3 MPEG1 RNF212B CLDN8 SLC35F6 PLTP LUC7L3 OAS3 SERPINE1 HAVCR2 PDK4 ANXA2 ALB SLC34A2 LONRF1 LTB CST7 CCSER1 B4GALT5 LTF FCER1G LCP2 CCL11 SLC5A12 CISH SLC5A8 POLD3 TAS2R14 NR4A3 LIN52 CSTA LYN TPT1 SLIT2 CD180 ESM1 IFI27L2 GBP2 PTPRO CLCNKA LEFTY1 GABARAPL1 AGR2 APOBEC3F RGS2 MYDGF IRF9 LYZ LST1 PFKFB2 NMI STRIT1 LPCAT1 GBP3 SDC3 CRIP1 PCK1 PROM1 SAA1 SLC12A3 IFI44 MCUB S100A11 MNDA SLC19A2 MT1E APBB1IP PPARGC1A TRMT11 PLA2R1 TMSB10 STAP1 APOH SLPI FN1 PLP2 SLC4A1 PTGER3 DHCR24 KLKB1 EAF2 CTPS1 IFI27 APOC1 FCGR2B CAPN6 GSTA2 PTGER1 RGS1 LCN2 CFB NKG7 S100A9 SCN9A MT1A RNF44 C1QC SLC2A12 FKBP5 UCP2 CST6 CYP4Z1 MMP14 KNG1 LSMEM1 PTPRC ZMAT1 TGFB2 AVPR1A ESRRG RELA SF3A2 EMP3 LIX1 MRO CPA3 RAC2 SLC8A1 GZMA SHOC1 TFPI2 C2 IFIT5 REG1A CHORDC1 FXYD5 OR2T5 TESC EGF OR2G6 CD74 C1orf162 TSC22D3 ATP6V1C2 DRAP1 NCKAP1L EFNA1 AASS TGFBI G6PC1 PSMB9 SHPRH CTSS IL33R CD48 NR4A2 OR2T11 PER1 C1QA GPX8 LGALS1 LAPTM5 TRIM59 EGR1 BHLHE41 PLG EFHD2 TGFB1 CYP4F11 TIPARP LCP1 GNG11 RHCG OAS1 UBD CYP4A22 DNLZ PIK3C2G SLC23A3 SH3YL1 NKTR NPIPB15 CYP3A5 NELL1 SLC38A11 SCGB1D2 UGT1A5 PNISR CLDN3 TNNC1 NR4A1 S100A8 SLC36A2 KIT RAMP2 CCL5 CLK1 SLC17A4 EVA1A FCER1A HOXC10 CTTNBP2

Column: Table2.xls-GSE104948_GPL22945_DEGs_sig_r-Differential_expression_analysis_GSE104948_GPL22945
Genes (63): FKBP5 MYOZ2 PPP1R3C IL10RA PDK4 COL1A2 GADD45A PLAC8 GSTA1 PYCARD NR4A2 FABP4 ALB CLDN8 H2BC21 DDIT4 TYROBP REN HHEX NFKBIE APOLD1 CX3CR1 CALB1 CD52 CYP24A1 ADGRE5 HCK PHLDA2 CYP26B1 PSMB10 LYZ ISG15 KRT19 GATA6 CYP27B1 LPL HBB CRIP1 POSTN DEFB1 ESM1 LPAR6 ACTA2 GATA3 PLK2 FOSB GZMA G6PC1 HTR2B ADAMTS1 RHCG CD48 CD69 FCN1 BMP2 TMSB15A ECM1 TCIM NCF2 IDO1 CCL4 PCK1 HLX
